Paper: PMC13739403
Source: Rummagene, which extracts columns of genes from supplementary tables. Genes are given as human symbols even where the study used another organism, and not in the table's order.

Column: v1.xml-Table_1-Molecule
Genes (6): VCAN, GPC3, SDC4, SDC1, DCN, BGN
